Paper: PMC7005911
Source: Rummagene, which extracts columns of genes from supplementary tables. Genes are given as human symbols even where the study used another organism, and not in the table's order.

Column: v1.xml-Table_3-Unnamed_0
Genes (6): KRAS, MLH1, PIK3CA, PIK3R1, PTEN, TP53
